Source: Rummagene, which extracts columns of genes from supplementary tables. Genes are given as human symbols even where the study used another organism, and not in the table's order.

Genes (7): JUN, DAPK1, BAX, FOS, BAD, ACTB, BCL2
Column: biology-12-00616.nxml--Gene_Primer

Paper: PMC10135731
